Paper: PMC12744332
Source: Rummagene, which extracts columns of genes from supplementary tables. Genes are given as human symbols even where the study used another organism, and not in the table's order.

Column: main.nxml-Table_1-gene_symbol
Genes (6): FCSK, H1-4, PRKDC, GDI1, ALPL, KIF23
